Paper: PMC3487474
Source: Rummagene, which extracts columns of genes from supplementary tables. Genes are given as human symbols even where the study used another organism, and not in the table's order.

Column: v1.xml-Table_1-Unnamed_2
Genes (12): ANGPT4, CNMD, STAB1, HGF, CXCL9, TNF, IFNA1, IL6, MDK, TGFBR1, ITGB3, PGF

Column: v1.xml-Table_1-Unnamed_3
Genes (48): ENG, TIMP1, CXCL3, EFNA1, VEGFD, CCL2, CCL11, NRP1, PLG, SERPINF1, CDH5, NRP2, HIF1A, HAND2, COL18A1, PDGFA, EPHB4, CXCL6, MMP2, FGF2, THBS2, MMP9, EFNA3, TIMP3, IGF1, SPHK1, CXCL5, TEK, LEP, LAMA5, ANGPTL3, TGFA, PECAM1, TYMP, COL4A3, PLXDC1, FGFR3, AKT1, TNFAIP2, PF4, FGF1, TGFB2, FLT1, TGFB1, KDR, PROK2, ITGAV, EFNB2

Column: v1.xml-Table_1-Unnamed_4
Genes (9): PLAU, EREG, CXCL8, CXCL1, ANPEP, ID3, ID1, EGF, HPSE
